Paper: PMC10933092
Gene lists read by software from the paper's tables and supplementary files (Rummagene). Names were converted to human gene symbols, whatever the organism studied; row order is not kept.

Column: Table2.XLSX-Supplementary_Table_S2-Supplementary_Table_S2; DataSheet3.xlsx-Figure_2-Figure_2A
Genes (1468): RECQL5, HOMER1, SAFB, ZNF185, CYB5R3, GNAI2, DDX42, MAPK8IP3, FKBP8, CCDC124, AASS, FLVCR1, FARP1, CCDC88C, RCAN1, CASZ1, PLEKHF2, MAFK, POTEE, ARHGEF9, SRRM2, MYO18A, GAK, EWSR1, DGAT1, UBXN6, PLEKHO1, HNRNPAB, TUBB8, SAPCD2, FBRSL1, ITPK1, ARPC5, RILPL2, ZBTB4, NDUFS6, ILF2, EPS8L2, LUZP1, GTPBP2, AGO1, SEPHS1, UTP18, TOP2B, GLI2, IL17RA, ECD, SH3PXD2A, ACYP2, FLNA, PER2, AUTS2, RABGEF1, SASH1, LMAN2L, HEBP2, CDK13, YARS1, ITPA, IVL, ACAP3, NBPF19, SLC25A4, THOP1, PUS1, TMEM185A, NOTCH2, FBXO45, SMOX, SPC24, UNC50, TBC1D13, SLC25A28, CTCF, SCAF8, MCFD2, TRIM36, PDCD5, SNX8, EHD4, CREBBP, DHRS4, MARVELD3, MAGEA6, PRR36, PTPRJ, UQCRHL, WIPI2, SLC25A10, FN3KRP, FBL, ARAP3, RBCK1, TBCD, PTPRF, SNTA1, MED10, NTN4, COX11, BTRC, GALNT10, PPP3CA, GRK2, AVEN, KCTD17, POLR3E, GNG12, GPR161, DVL3, SYMPK, LEMD2, ARL4C, EED, CSNK1E, LRRFIP1, RPS6KA3, MATR3, ARFGEF3, GTF2IRD1, HMCES, SULF2, HIPK1, HUNK, CCDC137, WTIP, EIF2AK4, PIP5K1C, ZFP91, EIF2AK1, PLXND1, RRBP1, SLC41A1, INCENP, BMS1, IQCJ-SCHIP1, COMMD7, CBFB, TXNDC5, BIN1, CXXC4, RUMY4, SRSF9, TCOF1, SPECC1L, XPR1, ATAD3B, PAWR, RAPGEF1, RRP9, ZC3H4, SAMD8, DSE, PGAM5, ZNF526, CERS5, PITX2, POTEJ, GPRIN1, AXIN1, TNK2, PTMS, RC3H1, NSFL1C, CRCP, SLC30A5, NOL7, PPP2R1B, RNF8, PCNP, RBM25, IQGAP2, UBAP1, EIF5A, DOCK9, AATF, SERBP1, RCHY1, CPEB4, TRIM41, FOXP4, WWC3, RUVBL2, PLEC, MDFI, LMBR1, ZNF354B, RAB31, MYSM1, CORO1C, SP3, UBQLN4, USP32, FGD1, CCDC136, GNB1, UBXN4, ZNF710, TSPYL2, EHBP1, SMARCC1, GNPTAB, MPND, TCEAL3, MEGF9, CMSS1, CDR2, SPACA6, HNRNPL, DIAPH2, AKT1S1, MAPK9, NDUFS7, NAA15, ANKS6, ACIN1, FAM156A, DVL1, HDHD2, GTF2E2, ZNF771, TLE5, PLEKHM2, DDRGK1, SLC35B4, PPIP5K1, PDAP1, KLF16, CNPY2, GOLIM4, ACYP1, MYO9A, UBTD2, WDTC1, DLD, PHKA1, HAPSTR1, FHL2, FOXK1, NCOR2, MAD1L1, AKNA, EPB41L1, PKD2, LAMB1, TPM4, PGBD5, ARL3, YBX3, CHD6, PLEKHG4B, CGN, EPC2, CTTN, B4GALNT3, WTAP, FAM168B, YWHAH, PTP4A2, MYH9, NBPF9, PELP1, DNAJB1, PSMG1, NAA50, HDGFL2, RAP1A, COPA, FBLIM1, SAMD4B, LYPD6B, HOMER3, YTHDC1, ZNF853, TRIM33, NECTIN2, TAB2, NUP210, SLC2A1, PNPLA6, MLKL, AKAP8, TASOR2, VPS26A, NOMO3, GTF3C6, ORAI2, FAM111A, LONP1, DIP2C, KPNA4, GTPBP4, VAV2, STX2, ZCCHC2, INPPL1, RILPL1, BMP1, DTNB, ELF1, VKORC1L1, DYNC2I1, IGFBP7, ZNF316, MXRA7, ETV3, SEL1L, TLK2, POLR2D, CLINT1, CAMSAP2, SFXN1, CROCC, CYTH3, PDCD4, EIF3B, RABGAP1, CYTH2, C11orf24, MAGI1, CARM1, MRPS26, TMOD3, CARD10, CD99, NOMO1, ZNF655, PSMD12, ITGB5, PTPN12, KLC1, GOLM2, SMARCA4, SMAD7, BAG1, ENTPD6, GSE1, ARL6IP1, KIF7, NUCLEOLIN, FLT3LG, SLC19A1, UBE2J1, DYRK2, HERC2, HRAS, NRBP2, KCNN4, LRRC47, LARP1, AIFM1, SHF, CBX1, VPS37B, PDS5B, ANKRD17, GNB5, C1orf21, HOXA11, NCKAP1, LPCAT3, LSM6, PSMD9, LRRC59, ALKBH6, FAM241A, FAM20B, EPHB6, FYCO1, TIMM23, CTC1, CC2D1A, PI4K2B, ENTR1, MRTFB, FNDC3B, PTGES3L-AARSD1, SNAPC4, UBE2Q1, CDC42BPG, ZC2HC1A, RTF2, GOLGA6L9, NXN, ACBD3, SHB, NISCH, TAOK1, FBXO25, ABHD13, SOX12, PKN1, PCGF6, TRADD, MOB3B, PDIA4, IFT25, AP1B1, PARP1, THAP2, ZNF704, CDK2AP1, RSBN1L, PARP10, PAXBP1, KIAA1217, ARL4D, SLF1, RMI2, EVPL, EIPR1, ATP11A, ZC3H11B, OTUD5, MIDEAS, SLC32A1, OSBP, ANKS1A, SRP68, SPIRE2, COL6A1, TNIK, TANC1, RAB21, GIGYF2, SLAIN2, ZNF746, DDX1, DNPH1, AFAP1L2, PWP1, KDM4B, CALU, PKIG, BRD10, BICD2, TTLL12, TGFBR1, CHD4, RAPGEF2, BBLN, UBP1, HAUS7, CDK11A, ZNF618, MMP16, GCSH, SLC4A3, FRA10AC1, ZDHHC16, CELF1, BPTF, STXBP2, UBR5, NKIRAS2, SNRPN, NEDD4, UBE2E1, TWIST1, UBE2H, DENND3, ARHGEF1, MTREX, WDR4, GNA13, MACROH2A1, ENKD1, HSPH1, CHD1, SNCA, TRAK1, FLYWCH1, SART1, ZMIZ1, TTC7A, KAT6B, MAP3K5, CSNK1D, PAFAH1B2, COL4A2, STRBP, FBXO30, CRLS1, MRC2, ZNF609, SMO, SMG1, RAB11FIP3, OXSR1, PLPP2, MIER1, SGCB, DPP9, ARHGAP39, FBXO41, CRTC1, PCIF1, BTBD2, FNBP1, NDFIP1, MBD2, TTC19, YME1L1, PIK3CB, FEZF2, TUB, MCM2, PABPN1, DISP2, SH3BP5, EIF5B, CIC, RNF19B, OAZ2, POTEF, MFAP1, KDM1A, RANBP9, SUPT16H, DENR, HOOK1, ADAM22, BMI1, RPS6KB1, C17orf75, DNAJC8, CYB5A, PSMD3, CNOT11, SPOUT1, PRRC2B, CDCA2, LRCH2, KIRREL1, HOXD13, RTN2, ZNF574, MTHFD1L, TBC1D10B, ZFPM1, KDM5C, ANP32B, GMPS, LMTK2, CDKN1A, SENP6, IGFBP6, ADGRV1, CHST12, ALDH16A1, BANP, MTSS2, SNX27, RNASE11, REXO2, CAPN2, MINK1, DDX27, ZSWIM4, FAM171A1, CHCHD6, SYNCRIP, ADAM9, ANKRD50, CADM4, ESYT2, MAP7, NPLOC4, LRRC58, RALGAPA2, MYOF, CACTIN, FBF1, EFHD2, MYO1B, RBAK, LIPE, JPH1, ARHGAP27, OTUD3, ADCY7, ZNHIT6, ZNF787, FBXO46, UBALD1, GPATCH3, TIMCC, PDRG1, HIRIP3, DIAPH1, GNAI1, ASXL3, GPATCH4, SETD1A, DNAJB11, DHX36, TMEM107, EXT2, ARHGAP29, VPS51, ITGA6, ATG2A, ERCC1, NFATC2IP, GJC1, DGKH, CAMSAP3, POTEI, PDCD7, APLP2, RAD54L2, TCF3, PPP1R9B, RGS19, PLEKHA3, NUS1, CAPN15, SLC35A3, CDCA4, MACF1, CNNM2, SIRT1, AKT1, RYR1, CMAS, ATAD3A, DAXX, ZIC5, RRP12, CDC6, NFE2L3, TXLNG, TAF15, AK1, CDR2L, CYREN, MAFG, NBEAL2, MYBL2, TLE3, PPP1R12C, DSG2, SCAF1, DHX38, HIPK2, CNOT6L, STK4, NMI, NIBAN2, NCS1, CERS6, FBXL3, MARK2, JUND, MRPL22, ZNF512B, CDK11B, RUFY1, STXBP1, CHIC2, RNF187, PPP1R3E, ZNF148, PDIA6, NCOA6, RALBP1, TMTC2, TRIOBP, BID, IQCE, KRIT1, ZFHX3, SCARF2, NREP, GPT2, RUMY1, YY1, TDRD7, ZDHHC21, ITGB4, ATP5IF1, EDF1, AEBP2, TRIM44, FAM135A, NEDD4L, PLXDC1, FEM1C, SLAIN1, SPTLC2, PLCG2, TSR2, ARHGAP11A, COL9A2, CDCA7L, LRP1, MRPL39, AARS1, MIB1, CRK, OBSL1, AUH, NAA30, MKKS, HACE1, MYO6, ARF3, MET, UBE2M, PPIL6, FYN, SEM1, AGPS, MSI1, HP1BP3, KMT2C, SLC12A4, INTS13, DDX11, TOP6BL, UBAC1, ESRRA, STK10, MCRIP1, TBC1D9B, KAT8, TCF4, DYNC1H1, H2AZ2, RPA1, WRAP53, SH3GL1, CENPB, CDC37, SPIRE1, COPS8, ZC3H7B, USP9X, MYO10, CLPTM1, LIG1, MICAL3, EIF3A, ANKRD28, FAM3C, SIK3, NCOA3, WAC, SMPD4, UBE2J2, DNM2, TIMM29, LDB1, CDK17, FMR1, BYSL, RAB7A, ITSN1, SNX7, SLC41A3, RAD51, PLEKHG3, TNIP1, MAPK8IP1, STC2, CRELD2, CRIM1, PALM2AKAP2, PAIP1, ABHD12, CAMTA1, POLR1A, OS9, ROCK2, PGAP1, KLC2, AAMP, MAN1A1, GLRX5, POLR2F, APP, STK39, OBSCN, VHL, AP2B1, ELMO2, KLF5, CRACD, NCOA5, RTF1, CDH4, TMEM259, UTRN, SYT12, EIF4EBP1, ATOSA, GRIP1, CLDND1, SHCBP1, DPYSL3, WDR33, RAB5A, GDPD5, TTPAL, ZNF106, DTX4, NDUFA8, RLF, RAP1B, ATP1A1, SPPL3, RAB40C, RNASE4, TCHH, MED13L, HDDC2, EHMT1, POLRMT, CACUL1, MNX1, SLK, PYROXD2, MPRIP, TBC1D5, DCAF1, GTF3C5, RANGAP1, CLK3, DNAJC13, EVA1B, VAT1, BLVRA, ZW10, NBPF26, GOLGA3, IFNGR2, ZFTA, AFDN, YJU2, RAB18, ZC3H13, MICOS10, TSC2, HACD2, PITPNM3, MAP3K9, MANF, CDC34, HK1, HUWE1, KLHL42, TMEM123, CRAMP1, CLIP1, GTF2F1, MAX, RUBCN, ARL8A, CHERP, ETFB, HS2ST1, ST3GAL1, DHCR7, TCHP, ANP32E, MAP4K4, CCAR2, USP24, PHF10, SNF8, DYNLL2, PRR12, STX5, PLEKHO2, PFKL, BNC2, USP12, SUPT5H, ADGRG1, GPR153, PTCH2, HIP1, HIP1R, KIF21B, TMEM248, SAP30L, MIS18A, NOM1, ITM2C, CEBPG, STX4, RBBP7, OSBPL1A, PPP1CC, COL7A1, RABGAP1L, DPY19L4, BTBD7, ATRN, LARP6, TSPAN7, XTBD1, KCTD2, TOP1MT, ZNF622, NDUFA10, MYLK, RASA4B, SLC38A10, ARPP19, PRR5L, ZDHHC5, DEDD, NAPB, AHCTF1, HES7, USP39, MAP2K1, FZR1, PPP6R1, TSHZ2, TMEM184B, SPAG16, ADCY1, DTNBP1, AACS, NPTN, PHLPP1, ANKRD11, PALS1, TM9SF3, RTN4, SENP3, RBM42, IQSEC1, RAB12, SYNE2, MAP4K3, SPTBN2, MAP7D1, PHRF1, DIDO1, WDR59, IFT54, EXTL3, UBE2O, PICALM, GNPTG, TRIR, SLC44A2, GADD45GIP1, SMAD3, SLC4A2, FBXW4, ZBTB10, SART3, CHCHD1, RALY, MIGA1, MFSD12, IMPA2, DOCK5, FXR2, TAOK3, SNX30, PLEKHG6, HNRNPCL1, KIF1C, TARBP1, SENP5, PLEKHG2, UBE2D1, MBD1, PLPBP, PTTG1IP, CLN6, CTRB1, DEK, MLLT1, EXOC7, CREB1, ASXL1, KLHDC4, BRPF3, CLTB, KMT2B, FAM156B, RNASET2, NUDT4, PPP1R7, MTCL1, ABL2, LMNB2, DOHH, MAPKAP1, EXOC6B, TVP23C, FADS2, PLCD3, DDX54, LAPTM4B, ABHD17A, LLGL2, MPZL1, RNF213, CPSF4, HS6ST1, WWC1, SNRNP25, HARS1, EDC3, UBTF, ADD1, ELAVL1, ACSS2, ATP6V0A1, DHX37, PSMC1, RHPN1, CARD11, ENAH, CSRNP2, TNNT1, TRAM1, NT5DC2, DDX51, PAK4, ZBTB47, DAPK3, CTNNBIP1, RUFY3, SSBP3, WASF2, CFAP36, CDC42BPB, PLEKHG5, PIEZO1, FSD1, INAFM1, CCR10, SLC71A1, RRP7A, MPHOSPH8, DSTN, ZNF451, H2BC12L, KIAA0930, FDFT1, TNFAIP2, CHD3, RNF34, CABP7, RASA3, EPPK1, YTHDF3, AKAP17A, CPOX, SVIL, ERBB2, PRKCSH, TMEM268, TCEA2, GTF3C4, EVI5L, GRK4, UBE2K, CALM3, DYRK1A, E4F1, WIPF2, GALNT2, CMTM6, COL27A1, TMEM43, KRT13, WBP1L, CIZ1, TNRC6C, ARPC5L, IL6ST, ARHGEF18, PPP6R2, SATB1, OGA, PGRMC2, SMAP2, POLD1, VPS72, CWC25, TFRC, NINL, GAR1, APPL1, IGF2BP2, SMG5, TNRC18, SUDS3, NDFIP2, CHMP4B, CDV3, CHMP6, RNF121, OGFOD3, LRP3, RXRA, SRRD, ZNF777, GRAMD4, PANK3, CCNG2, PUF60, DUS1L, HDAC1, CNOT1, EMC7, PRMT5, SPINT2, WRNIP1, RAB2A, SLCO3A1, MAP3K10, ASPHD1, CHD7, CAPRIN2, CCDC34, MLF2, UQCC3, RAD1, PCSK1N, EML4, SAP130, MELTF, NENF, RCC2, UBE2E2, TONSL, PHLDA3, RANBP3, RBMS1, EIF2S1, ZBTB7B, RMDN3, DGLUCY, AGPAT3, BCL7C, CEP131, ZNF398, DBNL, CTDP1, FMNL3, NCBP3, SLC7A5, GDI1, PITPNA, NIN, NR1D2, CDK19, IDH3A, DCAF15, ZNFX1, PRMT1, RBFOX2, HIGD1A, ANKRD40, CTNNBL1, TUT4, GMCL1, PPP2CA, NECTIN1, ARLN, ZNF292, FSTL1, TTI2, PPP2CB, THSD4, IK, ARID1B, EPB41L4B, BOK, SAV1, PHF20L1, ADNP2, FOXD1, TJP1, DECR1, ZCCHC3, RELN, TSLIG3B, SPEN, ALOXE3, GOLM1, MOB3C, MBD3, DCAF11, CLASRP, HNRNPM, VPS37C, SZT2, MGAT5B, COL18A1, IRF6, CDK9, TAOK2, HSP90B1, NHERF2, STK11IP, RASA1, RNF20, PFDN2, TIMP2, SURF6, CHIC1, DYNC1LI2, FAM32A, POLR2H, NEURL1, NUDT1, CCDC9, PPP1R37, TUSC1, CHTOP, PLEK2, FBLN1, SPEG, CYP51A1, GIPC1, LMNA, UBN2, STX6, NUDT3, VPS54, GSPT1, ELOA, ANP32D, COPS9, WNK2, NAE1, UHRF1, PPP2R5C, PTGFRN, UBL3, KDM2A, UTP4, GTPBP6, ULK1, SLC9A3, MTOR, GABBR2, TPM3, EIF4EBP2, SCCPDH, RHOBTB2, CEBPZ, R3HCC1, NOP14, GRB2, PREP, LSM4, LAMA5, TAF13, RBSN, ERGIC1, PTPRG, PCNT, CAPNS1, MYH10, OCIAD2, MAT2B, TSNARE1, FAM219A, MOSMO, ARHGAP5, ADISSP, SAFB2, ZMYM3, MAP3K6, LRRC8A, USO1, HECTD4, NCDN, ANKHD1, KMT5C, ITPR2, VAC14, SMARCC2, USP35, SRSF4, PRC1, KNL1, RAB3IL1, ITPR3, RBPJ, ETF1, NRARP, AP3D1, SETD2, ERMP1, EXOC3, LUC7L, SPINDOC, KHNYN, PPM1B, TNFAIP1, PRKCI, FBXL14, DMXL2, AHNAK, ILF3, SRF, FKBP15, POMGNT1, CLIP2, COPS7B, U2AF2, FOSL1, EVC, SLC6A8, PINK1, ATN1, MCU, PSEN1, LHFPL4, AIP, USP48, MEX3C, UBA1, LIMK1, CLSPN, MIGA2, ZNF507, TPD52, GGA2, MEX3D, SZRD1, PITPNB, CARNMT1, CCZ1B, C21orf91, KIF3C, CHAF1A, AGRN, XYLT2, LAGE3, DAZAP1, RGS20, EZR, USP36, ARL2, SEC23A, FBLN2, CCDC85C, PACSIN2, BCL3, SMARCD2, PAFAH1B1, FKBP1B, NUDC, BRD4, DNAJC21, PPM1A, MAL2, CERS2, PDS5A, STK11, BCAR3, CXXC1, FRMD4B, CHMP7, NDEL1, TGFB1, NOL12, ATP13A3, GUSB, POGK, CNTNAP3B, SRGAP2, DYNC2I2, ERICH1, DUS3L, TNIP2, CEBPA, PSD3, EPHB2, HELLS, GNA12, SIAH1, TDP2, CBX4, NES, TRIB3, MDFIC, UPF1, FOSL2, PSMD7, NBPF14, NELFB, ARHGAP23, TRIP12, OGFR, ZSWIM9, IPO8, GNAQ, CHLSN, TBC1D2B, EIF2S2, TRIM26, KBTBD2, DKC1, MCM8, PKIA, MAP1S, RIC8B, EVL, MNS1, SHMT1, CYTH1, TCF7L1, ZC3H18, PRRG2, FANCI, PEX3, PPARGC1B, BCL7A, LAD1, ELOC, MED4, TRIM24, BASP1, KANK2, RIMKLB, HOOK2, USP7, ACBD6, SDHAF4, CANX, UBAP2L, LZTS2, CAB39, CDK6, GOLGA6L4, CABIN1, TNKS2, ADAM19, GK5, UGCG, ADAM10, SIAE, RAI1, SMCHD1, NFIC, KDM5B, RPGR, AHCYL1, MTCL2, PRMT6, NR2F6, UQCRH, THRA, TPCN2, KCTD1, PDXK, ACSL3, MRPL3, CRYZL1, MYH14, WAPL, SYNM, SBNO2, SEMA6B

Column: Table3.XLSX-mRNAs-Supplementary_Table_S3_mRNAs
Genes (300): NCAPD3, HPS6, PTGFRN, PDZD7, FAM120C, LIG4, UCKL1, WDR48, CDK2AP1, PROB1, MRPS35, FAT1, SETD1A, DEAF1, MAL2, YBEY, PORCN, MIEF2, CCDC47, PIGP, SIVA1, SLC39A1, ULK3, ASAH2B, SLC6A6, FDX2, SHC3, POMGNT1, ATP9B, RAB3IL1, LOXL1, PSEN2, CGN, POU2F1, ELMO2, ASPNAT, RGS19, MNT, LEPROTL1, CHIC1, CUL9, ABCA7, ADGRB2, KNDC1, GALNT1, SAP30L, SLCO4A1, EXOC5, ARL4C, KDM4A, ZNF785, RALYL, ZNF445, ADNP2, RIC1, FMNL3, KRT15, PPP5C, FLNC, ITGB8, RPAP2, FOXK1, PCDHGA11, CYTH2, RCHY1, RYBP, MCRIP1, CCDC51, POLRMT, NPDC1, TBKBP1, NCDN, RABGAP1, RASSF10, CRYZ, RAB3GAP1, ZNF319, ATP6V0B, PRPF38B, ARHGAP39, VPS53, SCAP, BCL2L11, SNCA, BCAS2, TELO2, RAB26, NXPH4, TPRG1L, HIPK2, EFS, SMARCD2, EEF1A1, CFAP276, MAST4, SCML2, POLA1, ANKRD46, XYLT1, RABEP2, WNK2, DAXX, CACNG8, EPHB2, CCDC125, SAMD8, RGPD6, LIMK2, POU3F4, VPS16, SLC35E4, OSBPL3, RASA4B, DENND6B, RMDN3, NFKBIZ, COL6A1, L3MBTL2, RTN2, SEMA5B, DDX1, GREB1L, DYSF, NXPE3, SS18, TNPO2, UBP1, PMVK, ARID1A, SLC6A8, RUFY1, EXOSC6, INSR, CXXC5, SLC23A2, TNRC6C, SFI1, FAM174C, CENPM, CYREN, ZFHX3, TMCC1, SMYD5, OIP5, GIGYF1, SLC39A13, ZMYM2, DMRTA2, BRD1, CHSY3, TANC1, RPH3AL, RELT, STRN3, IRS2, ALDH4A1, F8A2, OBSCN, GNAL, ISM1, KCNMA1, TNRC18, EBF4, WNT4, TBCD, CUL4A, ZC3H12A, UBE2Q1, BRF1, PNMA3, RRM2B, R3HDM4, HDAC9, F8A1, PAQR3, CCDC88C, ATP11A, MOB3B, STK11, SLC25A33, ARMCX5, AGO3, WDR33, PDP1, DUOX1, DEF8, TBC1D2B, CFAP418, ARNT, IL17RA, WHAMM, SIAH1, HS6ST3, RHPN1, ALDOA, HOXA10, PLCL1, GLI2, FUT4, LUC7L2, ZMPSTE24, HES6, TUSC3, RERE, TLE2, MEX3B, KIAA1549L, CELSR3, SPTBN2, C8orf88, PI4KA, RHOBTB1, ZSCAN29, NET1, SLC27A4, HUNK, PLEKHJ1, MAPRE1, CTNNBIP1, SNX16, BTBD1, FLYWCH1, MPHOSPH8, CNTFR, FEM1A, TFEB, IRS1, TIAM1, UXS1, HIKESHI, RECQL4, LACC1, RAD54L2, RNF111, MACC1, ARHGEF1, ATP6AP1, MAP4K4, GUSB, RAB11FIP3, TEC, PBDC1, DVL2, TEX9, NCK2, NELFB, ASIC1, RELN, SHQ1, RNF130, NME6, GOLGA3, PLEKHG2, DMXL1, EIF4E3, FNBP1L, ARL4D, BLM, CAPRIN2, ADORA1, CRAMP1, PTCH1, ARHGAP45, AHI1, ADGRV1, PSKH1, ZNF853, IL32, RAD9A, HECTD4, GPC3, PIK3R1, GOSR2, AP3S2, TIPARP, ERICH5, AKAP11, RBMXL1, MOB2, FYTTD1, EXTL3, CHST12, ZER1, RELCH, SLC25A36, HIC1, GNA11, ADGRL1, KCNK2, ANXA2, CEP164, HS6ST1, HOXC8, NEO1, MMP28, TSPAN3, ZC3H7B, UBXN6, ZNF282, IGSF3

Column: Table3.XLSX-mRNAs-Unnamed_1
Genes (383): ZNF787, INPPL1, ZNF200, BCL9L, DFFA, BLTP3A, SH3D19, USP8, SIGMAR1, SLC25A39, ZFYVE21, HELZ2, RHOD, HBEGF, LTBP3, ENOSF1, HR, DMKN, ALDOA, PRKCA, PIK3CD, TBC1D10A, TRAPPC14, METRN, GPRASP3, ASS1, POM121, SH2B3, DHCR7, UBQLN1, EVA1B, PANX2, SKA3, PLXND1, KDM2A, H3C13, SACK1H, TCFL5, MTMR4, ETFB, DYNLL2, MRC2, CDC20, MYBBP1A, DNAJC2, TCIRG1, STMN3, XRCC3, GPC1, TMEM255B, RBL2, FN1, ZNF451, IPO11, CLIP2, LYRM4, HOMER2, SCRN3, LDOC1, UBQLN4, TSNARE1, CALCOCO2, TGOLN2, TMEM8B, NACC2, LAMA3, NCOR2, VDAC2, CROCC, ADRA1B, EIF4G1, NETO2, NRBP2, AP3D1, CRY2, NEBL, IFT25, OGFR, PTPRJ, MIDN, RUNX1, EEF1AKMT1, GPN2, MYO9B, APBB1, CCDC77, PHF12, DOK1, D2HGDH, FGF18, RARG, SCN2B, MTCL1, KMT2E, TMEM120B, GPR153, GPX4, RASGEF1C, BCKDK, CEP295, PAFAH2, ADGRG1, VAV2, TRIO, GFPT2, PCYT2, SNX32, RAB11FIP5, C1orf226, PTPN18, PRPF18, MICALL1, AMZ1, ECPAS, INTS1, PRKAB1, DDT, EEIG2, CCHCR1, HUWE1, JAK3, COPS7B, UBALD1, TEDC1, CASP9, KLK5, TXNRD2, OPN3, MTNAP1, PAK1, UBE2Z, HFE, HROB, ICOSLG, FJX1, FRS3, PGS1, NBPF19, APC2, UGGT1, ARTN, DCUN1D4, ARHGEF18, ABO, ATF7IP, CAMK2N2, DACT1, GPKOW, ZNF316, CAMKK2, PTPRS, PEX26, NDST1, PHF19, HAUS7, VAC14, WIZ, PTGER2, KRT80, CHAC1, SCAND1, S100A2, NOVA2, EOLA2, TRA2A, CAPN15, LMNB2, SHROOM1, PRKCI, GGA2, COL7A1, RPL26, C17orf67, SLC19A1, EHD2, EGLN2, EHBP1L1, CC2D1B, FAAP20, ZNF516, SIDT2, BID, STOML2, CNKSR3, DSG2, PFKP, CPSF7, RBCK1, IP6K1, CPT1C, ADCY9, PARPBP, TMEM240, REPS1, MDN1, LRFN4, RNF214, DTX2, ADORA2B, RAC3, PSAP, CLMB, AGAP1, EPPK1, ERMP1, MAPK3, NRF1, BTBD6, MNS1, DENND4B, IL20RB, STMN1, KHNYN, MANEAL, COL4A1, ZFPM1, NOL9, NBPF14, USP42, RNPEP, AMDHD2, PACS2, KIF1A, GLCCI1, CRTC3, B4GALT5, CPSF2, ZSCAN22, TOR4A, SERPINH1, RBFOX3, CCM2, BCKDHA, TRMT61A, KIAA1217, SH3TC1, PABIR2, DGKQ, HDAC7, SERPINB6, ABCC10, ADGRG2, VPS37C, IFFO2, RPL37, RASIP1, UNC5B, NPTN, C1orf159, CABP7, ALDH1B1, EPB41, MRPL44, PKP3, ZFTA, IFITM10, SLC35A1, PTPRB, AP2A2, SUMF2, GABRB3, RPL3, REPS2, PPP6R1, HIVEP3, MYC, SMN2, HNRNPC, COL9A2, SLC35F1, MOK, PLPBP, IRX2, PABPC3, DUSP9, VAMP8, RBM12B, MDH1, GNA15, SSU72, GALNT10, NFATC4, TOP1MT, EPS8L2, CDYL, SLC12A4, COQ4, DUSP7, CMIP, GBX2, SREBF2, XPR1, TBC1D4, SMG1, LCOR, CSK, MYCBPAP, TRIM36, IRF2, SCARB1, TMEM232, FARSA, AR, DYNC1H1, ACP2, IL15RA, SRXN1, TMEM63A, GTF3C4, ARHGAP26, AGBL5, VRK3, ENC1, TCF7, OVOL2, ICMT, SLC4A3, NHERF1, PRR14, LRRC47, COX14, HS3ST3B1, SCD, NDUFA11, TJP1, EOLA1, PIK3R2, B4GALT7, TRAF2, PPP2R2D, POU3F3, MMP2, SLC1A4, AGFG1, SLC35E2B, PPM1E, L1CAM, FAM20B, ARHGAP8, CCDC200, SLC7A6, ESYT1, LPCAT4, TMTC2, PPP1R13L, H6PD, TENT4A, XBP1, PREX1, ATXN2L, FGGY, TNK2, COTL1, SMURF1, GSTP1, CS, AXL, HPS1, SLC25A22, PERM1, TUBB8, ESCO2, NFIX, INHBB, RGPD8, KEAP1, PER3, LEMD2, NOSTRIN, PPP6R2, OTUD7B, KLHL17, PRR29, LY6K, TIMP3, RPS6KA4, TIGD5, NANOS1, ZFP41, PLEC, DLG3, HADH, TAF4

Column: Table3.XLSX-mRNAs-Unnamed_2
Genes (533): SMO, PDCD6, USP6NL, ERVK3-1, ATP5PF, MYO10, TSPYL2, HPF1, CELSR2, PHF3, MEIS2, LRP1, CUX1, NANOS3, AP3B1, UQCC5, CDC42SE2, SNRNP35, CXCL16, PCSK7, MAP3K11, CTSA, BOD1L1, C9orf78, VASH1, CRBN, ZFYVE27, PPP3R1, ZBTB20, CABIN1, AUNIP, PNPT1, TTLL4, KIF13A, MYLIP, KRT16, ADAM22, KIFBP, PDXDC1, CEP78, PERP, SALL2, ZBED5, BICD1, PPP5C, POLDIP3, GAB1, GPR137C, NSRP1, UGT1A7, GPR161, LRRC8D, EIF2AK1, TOM1L2, IGFBP3, SMARCA2, F2R, PHLDB3, CHAF1A, RALBP1, ZFHX3, HOXB4, MGA, UBXN2A, MRPL23, KCNS1, SEC62, NEFM, PLEKHA7, PML, PELI3, SSH1, SMARCD3, TSLIG3B, ZKSCAN5, COL4A6, DDX23, KLHDC2, PLEKHH1, ETS2, DBR1, JADE3, FAM32A, MMRN2, ANP32E, PATL1, GLI3, RNF20, CFAP57, SNX8, BAZ2B, GOLGA8B, RAB11FIP1, PISD, ACBD3, FNBP1, SOS2, RASA4, ACSL1, ZNF326, BEX4, PURB, CAVIN1, CDKN1A, MARVELD2, STOML1, TNIP1, CGN, IVL, MORC2, ATN1, SPRYD7, EID3, CTR9, ARHGAP32, GATA2, FKRP, PRPF40B, NUP50, IGSF8, EPN1, IFIT5, SIX1, MTERF3, SLC2A10, CXXC1, CRACR2B, PSEN2, LSM14A, RBMX2, ZNF853, PALM, BRD7, LMTK3, BRSK2, NUMA1, SLIT2, PIGF, PRKCQ, PBX3, OPA3, SCRN2, LZTR1, FAM174C, MACF1, NOL12, DNAL1, TMEM167B, ZDHHC23, AATF, EP300, ZNF747, CXCL8, NOL3, ANTXR2, RHPN1, SETD7, CA11, RTL6, PDE9A, CNIH1, SYNJ2BP-COX16, CDKAL1, NCBP1, FSAF1, KRT6C, ATP11B, TELO2, IFNAR2, SPIN4, EMC2, NES, RANBP10, RAB1A, ACVR2A, ARFGEF3, MAP3K10, SLC24A1, PPL, MSX2, PPP1R15A, SHISA8, CAST, GRAMD4, EIF3A, ANKS6, SNAPC4, BABAM1, IKBKB, PHF6, PPP2R2B, SLC30A1, CAV1, ADCY7, NACAD, ZNF445, RCN2, SLC25A24, FAAH, NR5A2, PLRG1, DPYD, TLE2, CUL5, CSTF2T, MROH1, LMBRD2, CEP250, NNMT, ZNG1A, KRT6B, FLYWCH1, MLYCD, SAXO6, TBC1D15, GTF2A1, KRT5, DHX8, GBP2, ZC3H4, ZSCAN2, VMP1, PTPN13, GRAMD1A, DNAJB5, SPTBN2, BRIP1, HIPK2, APOLD1, TCF21, NRBP1, ADAM11, LYAR, NINL, NEXN, SEMA5A, SLF1, VIRMA, DPYSL3, NOA1, ATG2B, MLXIP, TRIM24, MAU2, CASZ1, ANKRD39, UBB, STK11, SOX2, TSN, RAPGEFL1, INAVA, ITSN2, PIK3AP1, TRANK1, TMEM50A, SUPT20H, DEPDC7, CHAD, LSM3, SDHAF1, SPPL3, GNPTAB, SPTBN1, FGD1, HIPK1, LRCH4, IL23A, YTHDC1, MED27, MAP4K4, DDX46, HEBP1, SMC3, MAK16, RAD54L2, TOX4, PRRT4, TMSB4X, ERICH5, NUDT19, SLU7, DDX11, RNF144A, MYO6, ARL14EP, CNBP, SLC25A23, AP3B2, DPH7, ATP1B3, DSP, DCUN1D1, TPT1, SPIDR, SYNE2, MCC, TBCD, CACNB3, CLSPN, INHBA, EVC2, COQ5, RAB27A, KRT17, FTSJ1, KDM1A, ARPIN, SPANXA2, DMTN, MAP3K9, TCEAL9, BMAL2, CCDC149, TPR, SMARCE1, PLEKHF2, USP36, CHD7, STAT5A, ZSCAN29, TCHH, TSPAN9, CLCF1, ZRSR2, DENND2A, RAI1, TM9SF3, STK26, DTWD2, MAP7, KCNK1, TMEM91, RNF40, ACVR1, ST13, CHD6, EPS8L1, RNF135, CELF4, MAN2A2, RFC4, NBEA, APP, FCHO2, ZSWIM9, ABI1, CDK13, DNAL4, N4BP3, TRIP12, TPCN1, IFI27L1, CELSR3, NLRC5, RBM15B, BRME1, SLC35A3, TCF20, KMT2D, LCN2, ARSD, TBCA, PSIP1, STIM2, SEPTIN8, DHX57, TNFSF15, EVC, TMEM50B, ZNF512B, EVA1A, DNMT1, SV2A, TIMELESS, MKRN2, KIAA1328, CFAP36, COL6A1, ZNF777, PPFIA1, CABLES2, CAB39, FYTTD1, SCAP, SMAP2, YLPM1, AKAP8, ARHGEF35, HNRNPH1, HNRNPM, DEPDC4, KHDRBS3, CDC42BPG, YWHAE, ZHX3, LRRC28, OSR1, CARD11, KRT14, NOTCH3, PRKD2, NDUFA13, SRRM3, SPAG9, NSMCE2, POPDC1, SYT12, C22orf39, SLC25A38, KDELR2, MORF4L1, RDX, KRT75, APOL1, CDH4, ZBED2, ATP5F1C, FOXN3, CTSF, RBM33, WFDC2, TAGLN3, WBP11, FADS3, NOP9, CLN5, NHSL1, BCL7B, CREBBP, SELENOT, EPM2A, NIPAL2, SPSB2, TULP4, PAPPA, DOC2A, ERICH6, CRYZL1, ISG15, ENO3, ZC3H13, PRPF3, CD2AP, CDK6, STXBP3, NUDCD3, SLC7A8, TRIM66, HAUS8, ADCY1, CHN2, FTO, F12, SNPH, AIFM2, HNRNPUL2, PLXNB2, ENDOG, PLEKHB2, DEF6, WNT7B, TUFT1, RAB3IL1, PPP1R7, BRD3, GLI2, DHX38, CRYBG3, RUSF1, JUN, TARS3, RAB6C, SLTM, WASHC2A, CD276, ZNHIT6, RTF2, RUBCN, KIF7, HNRNPA2B1, HNRNPA3, APBB2, ZFR, MCM4, FBXL19, TNRC18, DNAJC21, MYH14, GAK, SPOUT1, IK, TMEM169, RUNDC3A, ATRX, FOXK1, ZC3H18, RRP9, TXNL1, EHD4, GOLGA8A, RASGRF2, SH2B1, BAHCC1, FRMD4B, SLC35E3, PLAAT3, GYG1, GOLIM4, LRRC23, SH2B2, BRWD3, DMRTA2, MAGED4B, KDM3A, TUBA4B, NYNRIN, CHID1, IQGAP2, SUPT6H, PCNT, MTMR3, NUDT3, BRD1, ADAM23, PNPLA6, GFOD2, RBFA, XKR6, NFIL3, FLNC, SZT2, ZXDB

Column: Table3.XLSX-mRNAs-Unnamed_3
Genes (518): NSDHL, ATOH8, KMT2E, PRR12, PRDX6, HCAR3, AACS, TLE1, CWC25, RPS27A, MLH3, FBRS, BUD13, INTS1, FBXO17, CLK3, CCDC66, PITX1, SPIRE2, ZNF316, TMEM219, DMWD, DEPDC5, ARF5, RGS3, SZRD1, ZNF513, EPB41L1, KNSTRN, LAMA4, SLFN13, UBL7, BORCS6, NOP10, BRIX1, JADE2, PEX14, MYH10, AJM1, SOX9, ASPHD1, CFAP184, CEBPB, TNK2, PRCC, OTUD5, PDCD11, ENGASE, SLC12A4, AGFG2, ZKSCAN1, FUZ, CDC42BPB, PPFIA4, TGFBR2, PANK1, PCOLCE, LTBR, AMOTL2, JPT1, SOD1, TCOF1, NSFL1C, SH3BP1, ARL6IP1, CASKIN2, SBNO2, PDHX, KLC3, TM9SF2, EPN3, MED25, DAG1, STK32C, NOB1, P3H2, CCDC28A, RNF220, POLR3D, PPP1R13L, MRNIP, HSP90AA1, MLLT10, NMT1, VASH2, ARL2BP, PTMA, PHF12, INF2, CHADL, KIF9, ITSN1, LPIN3, ANO8, HOXB13, ODF2, ECHS1, MECP2, NDUFS2, SLC34A3, PCNX3, ARHGAP22, MGRN1, NFKBIE, CACNG4, PGCKA1, CNPY4, CCDC9, ARL16, SNAPC2, KIF3B, RAD21, PDCL3, FBXL12, SSBP1, CLINT1, ZNF219, HOOK2, UQCRC1, GON4L, FSCN1, ENO1, NFATC1, MAML2, ZFP64, MEAF6, UNC119, CCDC59, TP73, TMEFF1, CUL7, ALDH16A1, ZNF276, CASP6, ZSWIM4, RPL18, ZMYM3, MTA3, POM121, TMCO4, PAGR1, TNIK, GRK2, PRDX3, RPS3A, PKM, RARA, MRPL51, ZNF106, UVSSA, ZNF649, TMEM8B, WDR43, RREB1, SLC29A4, COL18A1, EDF1, ZFP90, GSR, CARD10, IQSEC1, ING1, KATNB1, KATNA1, CCDC137, PSMG2, BICRA, YBX1, SHROOM2, MEGF8, MRPS23, NDUFS6, NONO, TAOK2, ACIN1, RBFOX2, REEP4, DDX27, AGAP1, TXNL4A, RPL41, UBAP1L, FLCN, RUNX1, ZNF470, COL7A1, SPRY2, ZBTB4, PROSER3, MDFIC, PIGQ, CFDP1, RPGR, BCAR1, RBSN, DHX37, KPNA6, ZBED11, BTBD7, UGT1A1, SH3PXD2B, TICAM1, SEMA4C, PIGV, EIF5, CIT, UNKL, TBC1D9B, CLEC16A, RPL5, PDAP1, VPS11, HMG20B, MTCL3, PLEKHG5, TYK2, NAB2, YEATS2, CYB5R3, ZNF710, SRRM2, NBEAL2, FYCO1, ATP11C, LARP6, GIGYF2, OPTN, TMC6, UBE2J2, ZYX, PTPN23, H3C7, PLEKHA6, MYO18A, LLGL2, ZNF765, DOCK6, ARHGEF18, SMAD2, HIVEP3, ZNF185, FAM241A, HSP90AB1, CLSTN1, TMEM160, CIC, ZC3H3, FTSJ3, PPP2R5C, ARHGEF40, MTERF4, TNNI2, SFPQ, COLGALT1, MMS19, SNRPN, RNF207, APOL2, C11orf58, CIMIP2A, LMO7, MINK1, SNAI1, GOLGA2, SAMHD1, SNRPD2, UBN1, SSH3, SET, SYF2, GGA1, ZNFX1, RPL31, PRR36, COPRS, AMPD3, ANXA8, TSC22D3, RPS12, DOCK7, DDX54, QSOX2, RBM38, PTPRU, DBI, PHRF1, SIK1, CANX, BCL9L, GET3, WRAP53, INTS3, CDH1, NAA15, CRELD1, ARPP19, RHOC, IWS1, CDX2, NOM1, DLGAP4, RRBP1, UBALD1, MED11, HOXD3, PIN1, RPL7, CDCA2, PSMD8, MRPL3, ZNF821, SNRNP70, PCGF2, ANKS3, REXO1, KMT5B, ARTN, NPIPB11, CSF1, GADD45B, EVI5L, LZTS1, C1orf116, NDUFAF4, CHD3, TCEAL4, DOLPP1, TCF3, LIMD1, NR2F2, PTDSS2, KMT2B, UTRN, NACA, ZNF574, DBN1, C9orf43, USP5, PCSK1N, SNIP1, TANGO2, MTSS2, SMARCA4, UBXN11, TAF8, CRTC2, FKBP8, PAFAH1B3, SOX13, MRTFA, PPP1R12C, ZNF417, SCRIB, SLC2A11, MYADM, SH3GL1, KLC1, NME1, EZR, TPM4, GPHN, ACACA, C15orf40, TMEM184B, AHNAK, DOK3, PLEKHO1, POM121C, CDH23, CATSPERG, KRT9, ANP32B, BCORL1, ACTG1, AUTS2, WARS1, CDK11A, RAD23B, TMEM44, HMGB1, TRAF7, SPSB1, FBRSL1, KDM6B, PYM1, EFNA5, EHD2, LMNA, HABP4, DTX2, ITPR3, MARK4, ARHGAP23, FIBP, RUFY2, PDCD5, PHACTR4, STIM1, PPP1R3B, PRPF6, RAB36, INO80, KAT6A, PSME1, DUSP10, HCFC1, NDUFAF5, MARF1, U2AF2, ANXA11, RPUSD1, PRRG1, INPPL1, LONRF3, MED16, NECTIN2, NCOR1, PDXP, RCL1, TARS1, EXOSC7, C1orf226, SELENON, TBC1D3, STAT6, BRD4, NID2, TMEM201, ANKRD13D, CEP20, SLIT3, SP100, PLEC, MMP25, PRSS12, OLFML2A, NMT2, HDAC7, STRN4, CLCN6, RRP36, TAGLN2, HSDL2, SMARCC2, CMIP, SMC1A, CDK11B, RTF1, PES1, VOPP1, PLCB3, NFIC, PDE5A, RRAS, CSK, ABCB9, UPF3B, TCF7L1, SAFB, FOXP4, RNF213, YDJC, CEP89, ESS2, NUCLEOLIN, ZNF805, TMEM120B, OCIAD2, CTNNBL1, EP400, RBM10, PELP1, ASB14, C2CD3, EIF2B5, ASPSCR1, SAP30, ASF1B, UPF2, FAM234A, H2BC5, COL9A2, ANKRD13B, C19orf47, VPS37C, WTIP, CAPRIN1, FOXP1, MAGED4, BAZ2A, MIA3, KANK2, CHMP1A, CDT1, XRCC6, NISCH, SYN1, SLC1A3, PSMC1, SRSF7, LMTK2, PPM1N, ISY1, SAP130, EIF2AK4, FAM53B, CAP2, MAP4, SARNP, CBARP, BUB3, PTTG1IP, MTERF2, SUMO2, MNS1, C19orf53, RRP1B, EIF5B

Column: Table6.XLSX-Supplementary_Table_S6-Supplementary_Table_S6_The_candidate_genes_Coefficients; DataSheet3.xlsx-Figure_7-Supplementary_Table_S2
Genes (24): TEX13A, HHIPL1, ACSM2A, ALDH1A2, PCDHGA1, SH2D1B, ALPK1, BTN3A3, CERCAM, C11orf87, EXOC3L4, SKAP1, SERPINB12, BRINP3, MITD1, ITGA7, CIMIP2B, PLGLB1, MFSD2A, BAIAP2, TRIM67, SLC27A6, TMEM74, SAG
